Paper: PMC10774643
Source: Rummagene, which extracts columns of genes from supplementary tables. Genes are given as human symbols even where the study used another organism, and not in the table's order.

Column: 213_2023_6460_MOESM1_ESM.docx-1-Protein
Caption: and original western blot images used for quantification of protein levels are included in **Supplemental material**  Supplementary file1 (DOCX 7871 KB)
Genes (5): ADH1A, CAT, DRD1, GABBR2, MAOB
